Paper: PMC10591712
Gene lists read by software from the paper's tables and supplementary files (Rummagene). Names were converted to human gene symbols, whatever the organism studied; row order is not kept.

Column: v319.xml-Table_2-Unnamed_0; v319.xml-Table_3-Unnamed_0
Genes (16): ABCB1, ARHGAP12, ASCL1, CCDC181, EMX1, GRIN2D, NEUROG3, NID2, TBX15, TMEM200C, TSPYL5, TTYH1, VWC2, ZNF610, ZNF69, ZNF773
